Paper: PMC6617651
Gene lists read by software from the paper's tables and supplementary files (Rummagene). Names were converted to human gene symbols, whatever the organism studied; row order is not kept.

Column: 12920_2019_555_MOESM2_ESM.xlsx-S11_DMRs-Unnamed_7
Caption: Our study cases consisted of individuals with SMARCA**2**  Supplementary Figures and Tables (Tables S1–S4, and S6–S13). (XLSX 183 kb)
Genes (14): OR2V2, TAP2, ZNF846, CFAP298, KNDC1, LCE5A, RPS9, HLA-A, LAIR1, PTPRN2, LRP5, GJA8, LMX1B, CACNA1H
